Gene lists read by software from the paper's tables and supplementary files (Rummagene). Names were converted to human gene symbols, whatever the organism studied; row order is not kept.

Genes (1624): A4GNT, AARS1, ABCA10, ABCA13, ABCA6, ABCA9, ABCB4, ABCC4, ABCD3, ABCD4, ABHD1, ABHD2, ABHD5, ABI3BP, ABR, ACACB, ACAD9, ACAN, ACAP1, ACAT1, ACIN1, ACKR1, ACKR5, ACO1, ACOX2, ACP7, ACSL3, ACSM2A, ACTL9, ACTN1, ADA, ADAD1, ADAM18, ADAM29, ADAM32, ADAMTS12, ADAMTS15, ADAMTS16, ADAMTS18, ADAMTS5, ADAMTS9, ADAMTSL1, ADAMTSL3, ADGRB3, ADGRD1, ADGRF1, ADGRG4, ADGRL3, ADIPOQ, ADM2, ADNP2, ADRB2, AFDN, AFF3, AFG2A, AGAP2, AGAP5, AGBL3, AGO3, AGRP, AGTR1, AHI1, AHNAK2, AIDA, AK9, AKAP12, AKAP8, ALDOB, ALG6, ALOX12B, ALPK3, AMELY, AMOT, AMPD1, ANAPC4, ANAPC5, ANG, ANK2, ANK3, ANKEF1, ANKLE2, ANKRD10, ANKRD30A, ANKRD31, ANKRD34C, ANKRD36, ANKRD37, ANKRD42, ANKRD53, ANKRD55, ANKS6, ANO8, ANXA7, AP1G2, AP4B1, APCDD1, APH1B, APLN, APOB, APOBEC1, APOL2, APOLD1, AQP7, AR, ARAP3, AREG, ARF3, ARFGEF1, ARFRP1, ARHGAP15, ARHGAP17, ARHGAP29, ARHGAP31, ARHGAP5, ARHGEF19, ARHGEF26, ARHGEF28, ARMC9, ARMCX2, ARMH3, ARSG, ASIC3, ASPM, ASPRV1, ASTN2, ASXL2, ASXL3, ATAD3B, ATF6B, ATF7IP, ATG10, ATM, ATP10A, ATP11A, ATP13A3, ATP1A4, ATP2C1, ATP4A, ATP5IF1, ATP6V1H, ATP8A2, ATP8B2, ATP9B, ATR, ATRNL1, ATXN10, ATXN3, AVEN, AVIL, AVL9, B3GNT4, B4GALT3, BACE2, BAG1, BAP1, BATF3, BAZ1A, BCAN, BCO2, BDNF, BEST1, BFSP1, BHLHE40, BIRC2, BLTP3A, BLZF1, BMERB1, BNC2, BPIFB3, BPIFB6, BPTF, BRAF, BRCA1, BRCA2, BRD10, BRINP3, BRPF3, BSN, BTAF1, BTBD8, BTD, BTLA, BTN1A1, BTN3A3, BTNL8, C10orf88, C16orf78, C16orf96, C19orf47, C1QBP, C1orf116, C2CD3, C6orf118, C6orf132, CA10, CABLES1, CACNA2D1, CACNA2D3, CALHM3, CALML3, CALML4, CAMTA1, CAPN11, CAPRIN2, CARD6, CASP14, CASP4, CASP7, CASP8, CAVIN2, CBLC, CBX8, CC2D2A, CCDC124, CCDC144A, CCDC159, CCDC171, CCDC18, CCDC43, CCDC60, CCDC7, CCDC73, CCL27, CCL28, CCN4, CCNK, CCNL2, CCNY, CCRL2, CCSER1, CCT3, CCZ1, CD163L1, CD34, CD36, CD3G, CDC25A, CDC42BPG, CDC42EP1, CDH17, CDH20, CDH23, CDH4, CDH9, CDHR2, CDHR4, CDK8, CDKN1A, CEACAM1, CEACAM21, CELA1, CELSR3, CENPB, CEP112, CEP120, CEP162, CEP192, CEP57, CFAP251, CFAP57, CFAP65, CFAP97D1, CFHR4, CFHR5, CFI, CGN, CHD7, CHEK2, CHMP5, CHN1, CHPF2, CHRNA2, CHRNA3, CHRND, CHSY3, CIDEC, CIMIP2B, CISD1, CKAP2, CKAP5, CLCN7, CLCNKA, CLIP1, CLMN, CLSPN, CLSTN2, CLTCL1, CMYA5, CNNM3, CNOT12, CNOT2, CNTN3, CNTN6, CNTNAP1, COBLL1, COL15A1, COL17A1, COL1A1, COL1A2, COL4A2, COL5A1, COL6A3, COL6A5, COL6A6, COL9A1, COL9A3, COPA, COPS4, COQ3, CPA1, CPA6, CPM, CPNE4, CPNE5, CPNE8, CPSF3, CPXM1, CPXM2, CRACD, CRAMP1, CREBBP, CRISPLD1, CRNKL1, CROCC, CRYBB2, CRYZ, CRYZL1, CSDE1, CSHL1, CSK, CSMD2, CSMD3, CSTF2T, CTC1, CTCFL, CTNNA2, CTNNBL1, CUBN, CUX2, CWC25, CXCR6, CXorf58, CYBB, CYLC1, CYP11B1, CYP27A1, CYP2A7, CYP2B6, CYP2D6, CYP2W1, CYP4F2, CYP4Z1, DAB2, DAG1, DAGLB, DAPK1, DAZAP1, DCANP1, DCHS1, DCK, DCP1B, DCUN1D4, DDB2, DDR2, DDX42, DDX60, DEFB124, DENND2A, DENND2B, DENND4C, DENND5B, DESI2, DGKI, DGKQ, DHDH, DHPS, DHRS4L2, DHRSX, DHX29, DICER1, DIP2A, DIP2B, DIS3, DISP1, DLC1, DLD, DLGAP1, DLGAP5, DMBT1, DMTF1, DNAH10, DNAH5, DNAH7, DNAI1, DNAJC10, DNAJC6, DNHD1, DNM1L, DNMT3B, DOCK4, DOCK7, DOLK, DOT1L, DPH7, DPP6, DPYSL3, DRD3, DSG1, DSPP, DTNA, DTX2, DTX3L, DUSP16, DUSP4, DUXA, DVL3, DYNC2I2, E2F2, EBF2, EBF3, EFHC2, EFS, EGLN1, EHBP1, EHD4, EIF2A, EIF2D, EIF2S2, EIF4G2, ELOA2, ELP1, EME1, EML3, EML5, ENGASE, ENPP5, ENTR1, ENTREP2, EP300, EPB41L4B, EPHA3, EPHA5, EPHA7, EPHB2, EPN1, EPPK1, ERI1, ERICH1, ESCO1, ESPL1, ESYT1, ETNPPL, ETV1, EVC, EXOC2, EXOSC1, EYA3, EYS, FAM111A, FAM124B, FAM131A, FAM135B, FAM13B, FAM171A1, FAM186A, FAM53B, FAM78B, FAM90A1, FAM91A1, FANCA, FAT1, FAT2, FAT3, FAT4, FBN2, FBN3, FBXW12, FCGR2C, FCHO2, FCN2, FER, FGA, FGF17, FGF5, FGFBP2, FHIP2B, FHOD3, FIGLA, FKTN, FLG, FLG2, FLI1, FLNB, FLNC, FMN2, FN1, FN3KRP, FNBP1, FOLH1, FOXA1, FOXJ3, FOXRED1, FPGS, FREM2, FRMPD1, FSCB, FSHR, FTSJ3, FUS, FUZ, FXR2, FZD10, FZD6, GAA, GABRA6, GABRG1, GAL3ST3, GALNT11, GALNT18, GALNT9, GALNTL5, GARIN1B, GARNL3, GBA3, GBP4, GCGR, GCNA, GEMIN5, GFAP, GGT6, GHR, GIPR, GJC1, GLB1, GLB1L, GLB1L2, GLIPR1L2, GLUL, GNAT3, GNL2, GOLGA6A, GOLGB1, GPER1, GPR137C, GPR139, GPR148, GPR153, GPR3, GPR35, GPR87, GPSM1, GRAMD2B, GREB1, GRIK5, GRIN2A, GRIN2B, GRIP1, GSDMB, GSS, GSTA2, GSX2, GTPBP8, GYPB, GZMH, H1-8, H2AC11, H2BC12, H2BC15, HCFC2, HCLS1, HDAC4, HEATR1, HEATR5B, HECTD4, HELB, HELZ2, HEPACAM, HEXA, HFM1, HGF, HGS, HHEX, HHIPL2, HHLA2, HIVEP1, HIVEP2, HLA-DQA1, HLA-E, HLX, HMMR, HNRNPA1L2, HOGA1, HORMAD1, HOXB9, HOXD8, HP1BP3, HPCA, HRAS, HRH1, HRNR, HS2ST1, HS3ST6, HS6ST1, HS6ST2, HSPA12A, HSPA4L, HSPA8, HSPD1, HSPG2, IBTK, ICAM4, ICAM5, ICE1, IDS, IFNA7, IFT122, IFT74, IFT88, IGDCC4, IGFBP3, IGFN1, IGHMBP2, IGSF1, IGSF10, IGSF21, IKZF1, IL17REL, IL3RA, IL9R, IMMT, IMPG2, INO80, INPP5B, INPPL1, INSRR, INTS1, IPMK, IPO11, IPO4, IRAG2, ISL1, ISLR2, ITGA1, ITGBL1, ITPR2, ITSN1, ITSN2, JAK1, JAKMIP3, JMJD1C, JMJD8, JPH2, JTB, JUN, KANSL1, KANSL1L, KBTBD12, KBTBD3, KCNA5, KCNC2, KCND2, KCNJ10, KCNQ3, KCTD20, KIAA0040, KIAA0319, KIAA1958, KIF12, KIF1B, KIF20A, KIF2B, KIF4A, KIF6, KIR3DL1, KIT, KL, KLHL1, KLHL20, KLHL31, KLHL34, KLHL6, KMO, KMT2C, KMT2E, KPNA1, KPNA7, KPNB1, KRAS, KREMEN1, KRT1, KRT14, KRT3, KRT32, KRT35, KRT37, KRT6C, KRT78, KRT80, KRT84, KRTAP10-12, KRTAP19-1, KRTAP26-1, KRTAP4-8, L1TD1, LAD1, LAIR2, LAMA2, LAMA3, LAMA4, LAMA5, LAMB1, LARP6, LBR, LCA5, LEFTY1, LETM1, LGALS12, LGALS3, LGALS3BP, LGR5, LHCGR, LIFR, LIMCH1, LIPC, LIPE, LIPK, LLGL1, LMO7, LMX1B, LNX2, LOXHD1, LOXL4, LPIN1, LRATD1, LRBA, LRP1, LRP12, LRRC15, LRRC17, LRRC2, LRRC37A2, LRRC45, LRRFIP1, LRRK1, LRRN2, LRTM3, LSP1, LSS, LTBP4, LTK, LTV1, LUZP1, LUZP4, LY75, MACF1, MAD1L1, MAF1, MAGEA10, MAGEA11, MAGEC1, MAGI1, MAGI2, MAK16, MAMDC4, MAN2A1, MAP1B, MAP3K19, MAP3K5, MAP7, MAPDA, MAPK8IP3, MARF1, MARK1, MAST4, MASTL, MAX, MBD3L2, MBD5, MBD6, MBOAT1, MBOAT4, MBTPS1, MCF2L2, MCMBP, MECOM, MED13, MEF2C, MEFV, MEGF11, MELTF, MEP1B, METAP1, MGAM, MIA2, MIB2, MICAL1, MICB, MICOS10, MINAR1, MINDY4, MIXL1, MLEC, MLIP, MLPH, MMEL1, MMP27, MMRN2, MNMIP1, MOCOS, MOGS, MPG, MPHOSPH10, MPHOSPH8, MROH9, MRPL22, MRPL32, MRPL58, MRPS28, MS4A7, MSC, MSH3, MST1, MSTN, MTMR10, MTO1, MTRF1, MTTP, MTX3, MUC12, MUC15, MUC16, MUC17, MUC20, MUC21, MUC4, MUC5B, MXRA5, MYBL1, MYBL2, MYH13, MYH14, MYH7, MYL1, MYL6B, MYO19, MYO1B, MYO1F, MYO3A, MYO5A, MYO7A, MYO9B, MYOM1, MYOM2, MYSM1, NAALAD2, NAB2, NADSYN1, NAGK, NALCN, NAP1L3, NAPEPLD, NAPSA, NAV1, NBAS, NBEAL1, NBPF1, NBPF10, NBPF9, NCAPH, NCBP1, NCDN, NCKAP5, NCOA5, NDE1, NDUFAF3, NDUFB3, NDUFB8, NEB, NECAB3, NEFH, NEK10, NEK7, NEMF, NEURL4, NFE2L3, NFKBIE, NFKBIZ, NFXL1, NIBAN1, NIBAN3, NIPAL1, NLGN4X, NLN, NLRC5, NLRP14, NLRP2, NLRP4, NLRP5, NLRP7, NOBOX, NOC2L, NOD2, NOP9, NOTCH4, NPAT, NPBWR2, NPC1, NPFFR1, NPHS1, NPR2, NR1D2, NR5A1, NRAP, NRAS, NRBF2, NRCAM, NRG4, NSD1, NTN5, NTRK3, NUAK2, NUP62CL, NWD1, NXPE1, OAS2, OAS3, OAZ2, OBSCN, OBSL1, OCSTAMP, ODF2L, OGDHL, OGFR, OPN1LW, OR10A4, OR10G8, OR10W1, OR12D3, OR1D2, OR1L1, OR1M1, OR2AE1, OR2AT4, OR2B6, OR2L13, OR2T29, OR2T3, OR2T34, OR4A5, OR4C12, OR4C15, OR4C6, OR4D2, OR4F6, OR4K17, OR4K2, OR4K5, OR4P4, OR51B5, OR51D1, OR51T1, OR52I1, OR52N4, OR56A3, OR5AC2, OR5AN1, OR5B12, OR5B21, OR5T1, OR6C6, OR6C74, OR6C76, OR8B3, OR8K1, ORC5, OSBPL5, OSBPL6, OTC, OTOP1, OXGR1, P2RY1, P2RY6, P3H2, P4HA1, P4HA2, P4HTM, PABPC1, PABPC4, PACRGL, PAEP, PAMR1, PAN2, PANK1, PARP2, PCARE, PCCA, PCDH11X, PCDH15, PCDH20, PCDH7, PCDHA1, PCDHA13, PCDHA2, PCDHA3, PCDHA7, PCDHAC1, PCDHB2, PCDHB3, PCDHB7, PCDHB8, PCDHGA1, PCDHGA2, PCDHGB1, PCDHGC4, PCDHGC5, PCF11, PCLO, PCNT, PCNX2, PCSK1, PCSK6, PCYOX1L, PDCD6IP, PDE1C, PDE8B, PDGFB, PDGFRA, PDGFRB, PDIA2, PDLIM3, PDPR, PER1, PERM1, PES1, PEX5, PEX5L, PGAM4, PGLYRP3, PHACTR4, PHF21B, PIAS4, PIDD1, PIGK, PIGO, PIGR, PIGS, PIGT, PIK3C3, PILRA, PIWIL2, PKD1L1, PKD2, PKDREJ, PKHD1, PKNOX2, PLAA, PLB1, PLBD1, PLCB1, PLCB4, PLCG2, PLCL1, PLD1, PLEC, PLEKHG1, PLPPR2, PNP, POLN, POLR1B, POLR3F, POM121, POM121L2, PPARA, PPARG, PPCS, PPEF2, PPHLN1, PPIF, PPIL2, PPP1R15A, PPP1R21, PPP1R9A, PPP2R5E, PPP3R2, PRAMEF1, PRDM16, PRDM2, PRDM5, PRDM7, PRDM9, PREX2, PRIMPOL, PRKAA1, PRKCSH, PRKCZ, PRKDC, PRLR, PROC, PROCA1, PRODH2, PROX2, PRR14L, PRR16, PRR21, PRR29, PRR35, PRRC2A, PRSS57, PSCA, PSEN1, PSG2, PSG3, PSG7, PSG9, PSMC5, PSORS1C1, PSRC1, PTCH1, PTGDR, PTPN13, PTPRC, PTPRG, PTPRH, PTPRQ, PTPRR, PTPRS, PTPRZ1, PTTG1IP, PXDN, QPCT, QSER1, QSOX2, R3HDML, RAB36, RAB4B, RABEPK, RACGAP1, RALGAPA2, RAMP3, RAPGEF4, RAPGEF6, RARA, RARS2, RASAL1, RASIP1, RASSF9, RBAK, RBM28, RBM39, RBMXL1, RC3H2, RELN, REM1, RETNLB, REV3L, RFESD, RFPL4A, RFTN1, RGS11, RGS12, RHBDD2, RHBDL1, RHD, RIMBP3, RIPOR1, RMI1, RMP64, RNASEL, RND1, RNF14, RNF19B, ROBO1, ROBO2, ROBO4, ROS1, RP1, RP1L1, RPF2, RPGR, RPH3AL, RPL17, RPP14, RPS16, RPS6KA1, RPSA2, RPTOR, RRM2B, RSPH3, RTN1, RTRAF, RTTN, RUVBL2, RYR1, S100A1, S100B, SACK1C, SALL2, SAMD3, SANBR, SATB2, SBF1, SCAF11, SCAPER, SCARF1, SCD, SCG3, SCN5A, SCN7A, SCN9A, SCUBE2, SDR42E1, SEC13, SEC14L1, SEC24D, SEMA3A, SEMA3C, SEMA3F, SEMA3G, SEMA4A, SEMA4B, SEMA6D, SEMA7A, SEMG1, SEPTIN10, SEPTIN4, SERPINA7, SERPINF2, SERPINI2, SETD1B, SETD4, SETDB1, SETX, SEZ6L, SFTPB, SGCD, SGPP1, SH3PXD2B, SH3RF1, SHOC2, SHPRH, SHROOM2, SHROOM4, SHTN1, SIGLEC10, SIGLEC11, SIMC1, SIN3A, SIPA1, SIPA1L3, SIRPG, SIRT3, SLA, SLAMF1, SLAMF8, SLC11A1, SLC14A1, SLC15A2, SLC16A5, SLC17A3, SLC20A1, SLC22A25, SLC24A1, SLC24A2, SLC25A27, SLC25A41, SLC25A5, SLC27A4, SLC33A1, SLC35G6, SLC35H1, SLC38A4, SLC39A13, SLC40A1, SLC44A3, SLC4A5, SLC4A7, SLC5A12, SLC6A20, SLC75A1, SLC7A4, SLC9A9, SLC9C2, SLCO2B1, SLFN11, SLIT2, SMC3, SMC5, SMIM24, SMIM8, SMTN, SMYD1, SMYD2, SMYD3, SNRNP200, SNTG2, SNX9, SOCS7, SON, SORBS1, SORCS1, SP140, SPAG7, SPART, SPATA31A6, SPATA31E1, SPATA31F1, SPDL1, SPECC1L, SPEF2, SPEN, SPIRE2, SPMAP1, SPO11, SPOCK2, SPP2, SPRY4, SPRYD3, SPSB3, SPTAN1, SPTB, SPTBN5, SRCAP, SRP72, SRRM4, SRRM5, SRSF12, SRSF3, SSH2, ST14, ST18, ST7, STAMBP, STARD3, STAT3, STK31, STK32B, STOX1, STPG2, STX4, SUCLA2, SUMF2, SUPT6H, SUSD2, SV2B, SYAP1, SYCP2, SYNM, SYNPO2L, SYNRG, SYT10, SYTL2, SZT2, TACC2, TAF1, TAF1C, TAGLN3, TAPBPL, TARBP1, TAS2R30, TASOR, TASOR2, TBK1, TCAIM, TCF20, TCHH, TCOF1, TDP2, TDRD12, TDRKH, TENT2, TENT5C, TESK2, TEX101, TEX15, TEX29, TEX44, TG, TGFBR2, TGIF1, TGM1, TGS1, THBS3, THSD1, TIGIT, TIMCC, TIMD4, TINF2, TKFC, TLN2, TLR1, TLR2, TM7SF3, TMA16, TMC1, TMEM117, TMEM132E, TMEM139, TMEM192, TMEM203, TMEM38B, TMEM41B, TMEM44, TMEM74, TMEM86B, TMEM94, TMIGD1, TMIGD2, TMOD2, TMPO, TMPRSS3, TMT1B, TMTC2, TMX2, TNFAIP8, TNFRSF11A, TNFRSF12A, TNFRSF1A, TNN, TNNI3, TNNT2, TNP1, TNRC6B, TNS2, TNXB, TOGARAM2, TONSL, TOX2, TP53, TP53BP1, TP53I11, TPP1, TPTE, TPX2, TRAF2, TRAF3, TRAF6, TRAM1L1, TRIM3, TRIM37, TRIM64B, TRIP12, TRIT1, TRPC4AP, TRPM3, TRPM6, TRPM7, TSC2, TSFM, TSKU, TSPEAR, TTC13, TTC14, TTC17, TTC28, TTK, TTLL11, TTN, TUB, TUBA3C, TUBB8, TUBGCP6, TUSC3, TXLNB, TXNRD3, TYR, TYRO3, UBAC1, UBAC2, UBAP1, UBAP2, UBAP2L, UBE2QL1, UBE3A, UBE4A, UBR1, UBR5, UCHL5, UGT1A3, UGT1A7, UGT2A1, UGT2B15, UNC5CL, UNC79, UNC80, UPF2, USH2A, USP14, USP19, USP24, USP36, USP53, USP6NL, USP7, UTP23, VARS1, VAV2, VCAN, VCX2, VEPH1, VEZF1, VN1R4, VPREB1, VPS11, VPS13C, VPS13D, VPS41, VPS50, VPS53, VRK3, VSIG1, VSTM1, VTCN1, VWA5B2, VWCE, VWDE, WBP11, WDR17, WDR36, WDR44, WDR54, WDR70, WDR73, WDR81, WDR91, WNK1, WSCD1, WWOX, XAB2, XIRP1, XIRP2, XPC, XPO1, XRCC3, YES1, YIPF3, YIPF5, YLPM1, YTHDC1, ZBTB35, ZBTB44, ZBTB48, ZBTB7C, ZC3H11D, ZCCHC2, ZCCHC4, ZDHHC11, ZDHHC20, ZFP2, ZFP3, ZHX2, ZMIZ2, ZMYM1, ZMYND12, ZNF106, ZNF112, ZNF141, ZNF154, ZNF165, ZNF208, ZNF232, ZNF233, ZNF234, ZNF280D, ZNF286A, ZNF302, ZNF318, ZNF333, ZNF33A, ZNF345, ZNF347, ZNF391, ZNF398, ZNF407, ZNF419, ZNF423, ZNF43, ZNF454, ZNF462, ZNF469, ZNF492, ZNF502, ZNF516, ZNF518B, ZNF527, ZNF532, ZNF536, ZNF559, ZNF561, ZNF568, ZNF585A, ZNF598, ZNF599, ZNF615, ZNF621, ZNF629, ZNF646, ZNF652, ZNF655, ZNF687, ZNF689, ZNF696, ZNF705G, ZNF721, ZNF727, ZNF732, ZNF746, ZNF777, ZNF786, ZNF813, ZNF816, ZNF83, ZNF860, ZNF862, ZNF879, ZNF90, ZNF99, ZNRD2, ZP1, ZP2, ZP4, ZSCAN25, ZSCAN30, ZXDA, ZXDB
Column: oncotarget-06-17543-s002.xls-Suppl_File_1-Supplementary_File_1_List_of_coding_somatic_variants_identified_in_our_dataset_with_full_annotation_details_1928_variants; oncotarget-06-17543-s006.xls-Suppl_File_5-Supplementary_File_5_Combination_of_WES_and_CN_data; oncotarget-06-17543-s003.xls-Suppl_File_2-Supplementary_File_2_Summary_of_variants_by_gene_1643_genes
Caption: but one (in TCHH gene) were private variants occurring in individual cases (details in **Suppl File S1**)

Genes (1582): A4GNT, AARS1, ABCA10, ABCA13, ABCA6, ABCA9, ABCB4, ABCC4, ABCD3, ABCD4, ABHD1, ABHD2, ABHD5, ABI3BP, ABR, ACACB, ACAD9, ACAN, ACAP1, ACAT1, ACIN1, ACKR1, ACKR5, ACO1, ACOX2, ACP7, ACSL3, ACSM2A, ACTL9, ACTN1, ADA, ADAD1, ADAM18, ADAM29, ADAM32, ADAMTS12, ADAMTS15, ADAMTS16, ADAMTS18, ADAMTS5, ADAMTS9, ADAMTSL1, ADAMTSL3, ADGRB3, ADGRD1, ADGRF1, ADGRG4, ADGRL3, ADIPOQ, ADM2, ADNP2, ADRB2, AFDN, AFF3, AFG2A, AGAP2, AGAP5, AGBL3, AGO3, AGRP, AGTR1, AHI1, AHNAK2, AIDA, AK9, AKAP12, AKAP8, ALDOB, ALG6, ALOX12B, ALPK3, AMELY, AMOT, AMPD1, ANAPC4, ANAPC5, ANG, ANK2, ANK3, ANKEF1, ANKLE2, ANKRD10, ANKRD30A, ANKRD31, ANKRD34C, ANKRD36, ANKRD37, ANKRD42, ANKRD53, ANKRD55, ANKS6, ANO8, ANXA7, AP1G2, AP4B1, APCDD1, APH1B, APLN, APOB, APOBEC1, APOL2, APOLD1, AQP7, AR, ARAP3, AREG, ARFGEF1, ARFRP1, ARHGAP15, ARHGAP17, ARHGAP29, ARHGAP31, ARHGAP5, ARHGEF19, ARHGEF26, ARHGEF28, ARMC9, ARMCX2, ARMH3, ARSG, ASIC3, ASPM, ASPRV1, ASTN2, ASXL2, ASXL3, ATAD3B, ATF6B, ATF7IP, ATG10, ATM, ATP10A, ATP11A, ATP13A3, ATP1A4, ATP2C1, ATP4A, ATP5IF1, ATP6V1H, ATP8A2, ATP8B2, ATP9B, ATR, ATRNL1, ATXN10, ATXN3, AVEN, AVIL, AVL9, B3GNT4, B4GALT3, BACE2, BAG1, BAP1, BATF3, BAZ1A, BCAN, BCO2, BDNF, BEST1, BFSP1, BIRC2, BLTP3A, BLZF1, BMERB1, BNC2, BPIFB3, BPIFB6, BPTF, BRAF, BRCA1, BRCA2, BRD10, BRINP3, BRPF3, BSN, BTAF1, BTD, BTLA, BTN1A1, BTN3A3, C10orf88, C16orf78, C16orf96, C19orf47, C1QBP, C1orf116, C2CD3, C6orf118, C6orf132, CA10, CABLES1, CACNA2D1, CACNA2D3, CALHM3, CALML3, CALML4, CAMTA1, CAPN11, CAPRIN2, CARD6, CASP14, CASP4, CASP7, CASP8, CAVIN2, CBLC, CBX8, CC2D2A, CCDC124, CCDC159, CCDC171, CCDC18, CCDC43, CCDC60, CCL27, CCL28, CCN4, CCNK, CCNL2, CCNY, CCRL2, CCSER1, CCT3, CCZ1, CD163L1, CD34, CD36, CD3G, CDC25A, CDC42BPG, CDC42EP1, CDH17, CDH20, CDH23, CDH4, CDH9, CDHR2, CDHR4, CDK8, CDKN1A, CEACAM1, CEACAM21, CELA1, CELSR3, CENPB, CEP112, CEP120, CEP162, CEP192, CEP57, CFAP251, CFAP57, CFAP65, CFAP97D1, CFHR4, CFHR5, CFI, CGN, CHD7, CHEK2, CHMP5, CHN1, CHPF2, CHRNA2, CHRNA3, CHRND, CHSY3, CIDEC, CIMIP2B, CISD1, CKAP2, CKAP5, CLCN7, CLCNKA, CLIP1, CLMN, CLSPN, CLSTN2, CLTCL1, CMYA5, CNNM3, CNOT12, CNOT2, CNTN3, CNTN6, CNTNAP1, COBLL1, COL15A1, COL17A1, COL1A1, COL1A2, COL4A2, COL5A1, COL6A3, COL6A5, COL6A6, COL9A1, COL9A3, COPA, COPS4, COQ3, CPA1, CPA6, CPM, CPNE4, CPNE5, CPNE8, CPSF3, CPXM1, CPXM2, CRACD, CRAMP1, CRISPLD1, CRNKL1, CROCC, CRYBB2, CRYZ, CRYZL1, CSDE1, CSHL1, CSK, CSMD2, CSMD3, CSTF2T, CTC1, CTCFL, CTNNA2, CTNNBL1, CUBN, CUX2, CXCR6, CXorf58, CYBB, CYLC1, CYP11B1, CYP27A1, CYP2A7, CYP2B6, CYP2D6, CYP2W1, CYP4F2, CYP4Z1, DAB2, DAG1, DAGLB, DAPK1, DAZAP1, DCANP1, DCHS1, DCK, DCP1B, DCUN1D4, DDB2, DDR2, DDX42, DDX60, DEFB124, DENND2A, DENND2B, DENND4C, DENND5B, DESI2, DGKI, DGKQ, DHDH, DHPS, DHRS4L2, DHRSX, DHX29, DICER1, DIP2A, DIP2B, DIS3, DISP1, DLC1, DLD, DLGAP1, DLGAP5, DMBT1, DMTF1, DNAH10, DNAH5, DNAH7, DNAI1, DNAJC10, DNAJC6, DNHD1, DNM1L, DNMT3B, DOCK4, DOCK7, DOLK, DOT1L, DPH7, DPP6, DPYSL3, DRD3, DSG1, DSPP, DST, DTNA, DTX2, DTX3L, DUSP16, DUSP4, DUXA, DVL3, DYNC2I2, E2F2, EBF2, EBF3, EFHC2, EFS, EGLN1, EHBP1, EHD4, EIF2A, EIF2D, EIF2S2, EIF4G2, ELOA2, ELP1, EME1, EML3, EML5, ENGASE, ENPP5, ENTR1, ENTREP2, EP300, EPB41L4B, EPHA3, EPHA5, EPHA7, EPHB2, EPN1, ERI1, ERICH1, ESCO1, ESPL1, ESYT1, ETNPPL, ETV1, EVC, EXOC2, EXOSC1, EYA3, EYS, FAM111A, FAM124B, FAM131A, FAM135B, FAM13B, FAM171A1, FAM186A, FAM53B, FAM78B, FAM90A1, FAM91A1, FANCA, FAT1, FAT2, FAT3, FAT4, FBN2, FBN3, FBXW12, FCHO2, FCN2, FER, FGA, FGF17, FGF5, FGFBP2, FHIP2B, FHOD3, FIGLA, FKTN, FLG, FLG2, FLI1, FLNB, FLNC, FMN2, FN1, FN3KRP, FNBP1, FOLH1, FOXA1, FOXJ3, FOXRED1, FPGS, FREM2, FRMPD1, FSCB, FSHR, FTSJ3, FUS, FUZ, FXR2, FZD10, FZD6, GAA, GABRA6, GABRG1, GAL3ST3, GALNT11, GALNT18, GALNT9, GALNTL5, GARIN1B, GARNL3, GBA3, GBP4, GCGR, GCNA, GEMIN5, GFAP, GGT6, GHR, GIPR, GJC1, GLB1, GLB1L, GLB1L2, GLIPR1L2, GLUL, GNAT3, GNL2, GOLGA6A, GOLGB1, GPER1, GPR137C, GPR139, GPR148, GPR153, GPR3, GPR35, GPR87, GPSM1, GRAMD2B, GREB1, GRIK5, GRIN2A, GRIP1, GSDMB, GSS, GSTA2, GSX2, GTPBP8, GYPB, GZMH, H1-8, H2AC11, H2BC12, H2BC15, H2BC4, HCFC2, HCLS1, HDAC4, HEATR1, HEATR5B, HECTD4, HELB, HELZ2, HEPACAM, HEXA, HFM1, HGF, HGS, HHEX, HHIPL2, HHLA2, HIVEP1, HIVEP2, HLA-DQA1, HLA-E, HLX, HMMR, HNRNPA1L2, HOGA1, HORMAD1, HOXB9, HOXD8, HP1BP3, HPCA, HRAS, HRH1, HRNR, HS2ST1, HS3ST6, HS6ST1, HS6ST2, HSPA12A, HSPA4L, HSPA8, HSPD1, HSPG2, HYI, IBTK, ICAM4, ICAM5, ICE1, IDS, IFNA7, IFT122, IFT74, IFT88, IGDCC4, IGFBP3, IGFN1, IGHMBP2, IGSF1, IGSF10, IGSF21, IKZF1, IL17REL, IL3RA, IL9R, IMMT, IMPG2, INO80, INPP5B, INPPL1, INSRR, INTS1, IPMK, IPO11, IPO4, IRAG2, ISL1, ISLR2, ITGA1, ITGBL1, ITPR2, ITSN1, ITSN2, JAK1, JAKMIP3, JMJD1C, JMJD8, JPH2, JTB, JUN, KANSL1, KANSL1L, KBTBD12, KBTBD3, KCNA5, KCNC2, KCND2, KCNJ10, KCNQ3, KCTD20, KIAA0040, KIAA0319, KIAA1958, KIF12, KIF1B, KIF20A, KIF2B, KIF4A, KIF6, KIR3DL1, KIT, KL, KLHL1, KLHL20, KLHL31, KLHL34, KLHL6, KMO, KMT2C, KMT2D, KMT2E, KPNA1, KPNA7, KPNB1, KRAS, KREMEN1, KRT1, KRT14, KRT3, KRT32, KRT35, KRT37, KRT6C, KRT78, KRT80, KRT84, KRTAP10-12, KRTAP19-1, KRTAP26-1, KRTAP4-8, L1TD1, LAD1, LAIR2, LAMA2, LAMA3, LAMA4, LAMA5, LAMB1, LARP6, LBR, LCA5, LEFTY1, LETM1, LGALS12, LGALS3, LGALS3BP, LGR5, LHCGR, LIFR, LIMCH1, LIPC, LIPE, LIPK, LLGL1, LMO7, LMX1B, LNX2, LOXHD1, LOXL4, LPIN1, LRATD1, LRBA, LRP1, LRP12, LRRC15, LRRC17, LRRC2, LRRC37A2, LRRC45, LRRC74B, LRRFIP1, LRRK1, LRRN2, LRTM3, LSP1, LSS, LTBP4, LTK, LTV1, LUZP1, LUZP4, MACF1, MAD1L1, MAF1, MAGEA10, MAGEA11, MAGEC1, MAGI1, MAGI2, MAK16, MAMDC4, MAN2A1, MAP1B, MAP3K19, MAP3K5, MAP7, MAPDA, MAPK8IP3, MARF1, MARK1, MAST4, MASTL, MAX, MBD3L2, MBD5, MBD6, MBOAT1, MBOAT4, MBTPS1, MCF2L2, MCMBP, MECOM, MED13, MEF2C, MEFV, MEGF11, MELTF, MEP1B, METAP1, MGAM, MIB2, MICAL1, MICB, MICOS10, MINAR1, MINDY4, MIXL1, MLEC, MLIP, MLPH, MMEL1, MMP27, MMRN2, MNMIP1, MOCOS, MOGS, MPG, MPHOSPH10, MPHOSPH8, MROH9, MRPL22, MRPL32, MRPL58, MS4A7, MSC, MSH3, MST1, MSTN, MTMR10, MTO1, MTRF1, MTTP, MTX3, MUC12, MUC15, MUC16, MUC17, MUC20, MUC21, MUC4, MUC5B, MXRA5, MYBL1, MYBL2, MYH13, MYH14, MYH7, MYL1, MYL6B, MYO1B, MYO1F, MYO3A, MYO5A, MYO7A, MYO9B, MYOM1, MYOM2, MYSM1, NAALAD2, NAB2, NADSYN1, NAGK, NALCN, NAP1L3, NAPEPLD, NAPSA, NAV1, NBAS, NBEAL1, NBPF1, NCBP1, NCDN, NCKAP5, NCOA5, NDE1, NDUFAF3, NDUFB3, NEB, NECAB3, NEFH, NEK10, NEK7, NEMF, NFE2L3, NFKBIE, NFKBIZ, NFXL1, NIBAN1, NIBAN3, NIPAL1, NLGN4X, NLN, NLRC5, NLRP14, NLRP2, NLRP4, NLRP5, NLRP7, NOBOX, NOC2L, NOD2, NOP9, NOTCH4, NPAT, NPBWR2, NPC1, NPFFR1, NPHS1, NPR2, NR1D2, NR5A1, NRAP, NRAS, NRBF2, NRCAM, NRG4, NSD1, NTN5, NTRK3, NUAK2, NUP62CL, NXPE1, OAS2, OAS3, OAZ2, OBSCN, OBSL1, OCSTAMP, ODF2L, OGDHL, OGFR, OPN1LW, OR10A4, OR10G8, OR10W1, OR12D3, OR1D2, OR1L1, OR1M1, OR2AE1, OR2AT4, OR2B6, OR2L13, OR2T29, OR2T3, OR2T34, OR4A5, OR4C12, OR4C15, OR4C6, OR4D2, OR4F6, OR4K17, OR4K2, OR4K5, OR4P4, OR51D1, OR51T1, OR52I1, OR52N4, OR56A3, OR5AC2, OR5AN1, OR5B12, OR5B21, OR5T1, OR6C6, OR6C74, OR6C76, OR8K1, ORC5, OSBPL5, OSBPL6, OTC, OTOP1, OXGR1, P2RY1, P2RY6, P3H2, P4HA1, P4HA2, P4HTM, PABPC1, PABPC4, PACRGL, PAEP, PAMR1, PAN2, PANK1, PARP2, PCARE, PCCA, PCDH11X, PCDH15, PCDH7, PCDHA1, PCDHA13, PCDHA2, PCDHA3, PCDHA7, PCDHAC1, PCDHB2, PCDHB3, PCDHB7, PCDHB8, PCDHGA1, PCDHGA2, PCDHGB1, PCDHGC4, PCDHGC5, PCF11, PCLO, PCNT, PCNX2, PCSK1, PCSK6, PCYOX1L, PDCD6IP, PDE1C, PDE8B, PDGFB, PDGFRA, PDGFRB, PDIA2, PDLIM3, PDPR, PER1, PERM1, PES1, PEX5, PEX5L, PGAM4, PGLYRP3, PHACTR4, PHF21B, PIAS4, PIDD1, PIGK, PIGO, PIGR, PIGS, PIGT, PIK3C3, PILRA, PIWIL2, PKD1L1, PKD2, PKDREJ, PKHD1, PKNOX2, PLAA, PLB1, PLBD1, PLCB1, PLCB4, PLCG2, PLCL1, PLD1, PLEC, PLEKHG1, PLPPR2, PNP, POLN, POLR1B, POLR3F, POM121, POM121L2, PPARA, PPARG, PPCS, PPEF2, PPHLN1, PPIF, PPP1R15A, PPP1R21, PPP1R9A, PPP2R5E, PPP3R2, PRAMEF1, PRDM16, PRDM2, PRDM5, PRDM7, PRDM9, PREX2, PRIMPOL, PRKAA1, PRKCSH, PRKCZ, PRKDC, PRLR, PROC, PROCA1, PRODH2, PROX2, PRR14L, PRR16, PRR29, PRR35, PRRC2A, PRSS57, PSCA, PSEN1, PSG2, PSG3, PSG7, PSG9, PSMC5, PSORS1C1, PSRC1, PTCH1, PTGDR, PTPN13, PTPRC, PTPRG, PTPRH, PTPRQ, PTPRR, PTPRS, PTPRZ1, PTTG1IP, PXDN, QARS1, QPCT, QSER1, QSOX2, R3HDML, RAB36, RABEPK, RACGAP1, RALGAPA2, RAMP3, RAPGEF4, RARA, RARS2, RASAL1, RASIP1, RASSF9, RBAK, RBM28, RBM39, RBMXL1, RC3H2, RELN, REM1, RETNLB, REV3L, RFESD, RFPL4A, RFTN1, RGS12, RHBDD2, RHBDL1, RHD, RIPOR1, RMI1, RMP64, RNASEL, RND1, RNF14, RNF19B, ROBO1, ROBO2, ROBO4, ROS1, RP1, RP1L1, RPF2, RPGR, RPH3AL, RPL17, RPP14, RPS16, RPS6KA1, RPTOR, RRM2B, RSPH3, RTN1, RTRAF, RTTN, RUVBL2, RYR1, S100A1, S100B, SACK1C, SALL2, SAMD3, SANBR, SATB2, SBF1, SCAF11, SCAPER, SCARF1, SCD, SCG3, SCN5A, SCN7A, SCN9A, SCUBE2, SDR42E1, SEC13, SEC14L1, SEC24D, SEMA3A, SEMA3C, SEMA3F, SEMA3G, SEMA4A, SEMA4B, SEMA6D, SEMA7A, SEMG1, SEPTIN10, SERPINA7, SERPINF2, SERPINI2, SETD1B, SETD4, SETDB1, SETX, SEZ6L, SFTPB, SGCD, SGPP1, SH3PXD2B, SH3RF1, SHOC2, SHPRH, SHROOM2, SHROOM4, SHTN1, SIGLEC10, SIGLEC11, SIMC1, SIN3A, SIPA1, SIPA1L3, SIRPG, SIRT3, SLA, SLAMF1, SLAMF8, SLC11A1, SLC14A1, SLC15A2, SLC16A5, SLC17A3, SLC20A1, SLC22A25, SLC24A1, SLC24A2, SLC25A27, SLC25A41, SLC25A5, SLC27A4, SLC33A1, SLC35G6, SLC35H1, SLC38A4, SLC39A13, SLC40A1, SLC44A3, SLC4A5, SLC4A7, SLC5A12, SLC6A20, SLC75A1, SLC7A4, SLC9A9, SLC9C2, SLCO2B1, SLFN11, SLIT2, SMC3, SMC5, SMIM24, SMIM8, SMTN, SMYD1, SMYD2, SMYD3, SNRNP200, SNTG2, SNX9, SON, SORBS1, SORCS1, SP140, SPAG7, SPART, SPATA31A6, SPATA31E1, SPATA31F1, SPDL1, SPEF2, SPEN, SPIRE2, SPO11, SPOCK2, SPP2, SPRY4, SPTAN1, SPTB, SPTBN5, SRCAP, SRP72, SRRM4, SRRM5, SRSF12, SRSF3, SSH2, ST14, ST18, ST7, STAMBP, STARD3, STAT3, STK31, STK32B, STOX1, STPG2, STX4, SUCLA2, SUMF2, SUPT6H, SUSD2, SV2B, SYAP1, SYCP2, SYNM, SYNPO2L, SYT10, SYTL2, TACC2, TAF1, TAF1C, TAGLN3, TAPBPL, TARBP1, TAS2R30, TASOR, TASOR2, TBK1, TCAIM, TCF20, TCHH, TCOF1, TDP2, TDRD12, TDRKH, TENT2, TENT5C, TESK2, TEX101, TEX15, TEX29, TEX44, TG, TGFBR2, TGIF1, TGM1, TGS1, THBS3, THSD1, TIGIT, TIMCC, TIMD4, TINF2, TKFC, TLN2, TLR1, TLR2, TM7SF3, TMA16, TMC1, TMEM117, TMEM132E, TMEM139, TMEM192, TMEM203, TMEM38B, TMEM41B, TMEM44, TMEM74, TMEM94, TMIGD1, TMIGD2, TMOD2, TMPO, TMPRSS3, TMT1B, TMTC2, TMX2, TNFAIP8, TNFRSF11A, TNFRSF12A, TNFRSF1A, TNN, TNNI3, TNNT2, TNP1, TNRC6B, TNS2, TNXB, TOGARAM2, TONSL, TOX2, TP53, TP53BP1, TP53I11, TPP1, TPX2, TRAF2, TRAF3, TRAF6, TRAM1L1, TRIM3, TRIM37, TRIM64B, TRIP12, TRIT1, TRPC4AP, TRPM3, TRPM6, TRPM7, TSC2, TSFM, TSKU, TSPEAR, TTC13, TTC14, TTC17, TTC28, TTK, TTLL11, TTN, TUB, TUBA3C, TUBGCP6, TUSC3, TXLNB, TYR, TYRO3, UBAC1, UBAC2, UBAP1, UBAP2, UBAP2L, UBE2QL1, UBE3A, UBE4A, UBR1, UBR5, UCHL5, UGT1A7, UGT2B15, UNC5CL, UNC79, UNC80, UPF2, USH2A, USP14, USP19, USP24, USP36, USP53, USP6NL, USP7, UTP23, VARS1, VAV2, VCAN, VCX2, VEPH1, VEZF1, VN1R4, VPREB1, VPS11, VPS13C, VPS13D, VPS41, VPS50, VPS53, VRK3, VSIG1, VSTM1, VTCN1, VWA5B2, VWCE, VWDE, WBP11, WDR17, WDR36, WDR44, WDR54, WDR70, WDR73, WDR81, WDR91, WNK1, WSCD1, WWOX, XAB2, XIRP1, XIRP2, XPC, XPO1, XRCC3, YES1, YIPF3, YIPF5, YLPM1, YTHDC1, ZBTB35, ZBTB44, ZBTB48, ZBTB7C, ZC3H11D, ZCCHC2, ZCCHC4, ZDHHC11, ZDHHC20, ZFP2, ZFP3, ZHX2, ZMIZ2, ZMYM1, ZMYND12, ZNF106, ZNF112, ZNF141, ZNF154, ZNF165, ZNF208, ZNF232, ZNF233, ZNF234, ZNF280D, ZNF302, ZNF318, ZNF333, ZNF33A, ZNF345, ZNF347, ZNF391, ZNF398, ZNF407, ZNF423, ZNF43, ZNF454, ZNF462, ZNF469, ZNF492, ZNF502, ZNF516, ZNF518B, ZNF527, ZNF532, ZNF536, ZNF559, ZNF561, ZNF568, ZNF585A, ZNF598, ZNF599, ZNF615, ZNF621, ZNF629, ZNF646, ZNF652, ZNF655, ZNF687, ZNF689, ZNF696, ZNF705G, ZNF721, ZNF732, ZNF746, ZNF777, ZNF786, ZNF813, ZNF816, ZNF83, ZNF860, ZNF862, ZNF879, ZNF90, ZNF99, ZNG1C, ZNRD2, ZP1, ZP2, ZP4, ZSCAN25, ZSCAN30, ZXDA, ZXDB
Column: oncotarget-06-17543-s002.xls-Suppl_File_1-Unnamed_26
Caption: but one (in TCHH gene) were private variants occurring in individual cases (details in **Suppl File S1**)

Genes (13): CELA1, CIDEC, CIMIP2B, CMYA5, DIS3, HLA-DQA1, KIF2B, RPL17, SCN9A, SPTB, SRRM5, UNC80, ZNF598
Column: oncotarget-06-17543.nxml--Gene
Caption: cell-matrix adhesion and membrane organization (SPTB, CELA1), cell cycle and apoptosis (CIDEC), genome stability (KIF**2**)  Statistically significant recurrently affected genes with potential driver role in pPCLHLA-DQA1CIDECCELA1SRRM5CCDC144NLSPTBDIS3FAM166BRPL17CMYA5UNC80SCN9AZNF598KIF2B

Genes (41): ABCA13, ABCA6, AHNAK2, ALOX12B, ANK3, ATM, ATR, AVIL, BACE2, BRAF, BRCA1, CDHR2, CELA1, CFHR5, CIMIP2B, CPSF3, CYP2A7, DAPK1, DCHS1, DIS3, DNAH5, KIF2B, KRAS, LRRN2, NRAS, OTOP1, PCDH15, PCDHA13, PDIA2, PLD1, RETNLB, SCN7A, SCN9A, SCUBE2, SP140, SPEN, SPTB, TP53, TP53BP1, TRAF3, XIRP1
Column: oncotarget-06-17543-s004.xls-Suppl_File_3-Supplementary_File_3_List_of_WES_variants_confirmed_by_Sanger_or_Roche_Junior_sequencing_PCR_primer_sequences_and_their_source_are_reported
Caption: with a confirmation rate of 95%, in line with other cancer genome sequencing studies (**Suppl File S3**)

Paper: PMC4627327
